Source: Rummagene, which extracts columns of genes from supplementary tables. Genes are given as human symbols even where the study used another organism, and not in the table's order.

Genes (15): ANPEP, CD14, CD19, CD2, CD22, CD4, CD5, CD6, CD7, CD8A, CD9, CR2, FUT4, ITGB2, MME
Column: izaa001_suppl_supplementary_table_1.xlsx-Sheet1-Study_ID; izaa001.nxml--ID
Caption: an additional 1 to 9 samples during follow-up to a maximum of 96 weeks (**Supplementary Table 1**)  Click here for additional data file

Paper: PMC7301407
